Paper: PMC12142632
Source: Rummagene, which extracts columns of genes from supplementary tables. Genes are given as human symbols even where the study used another organism, and not in the table's order.

Column: mmc1.pdf-12-Unnamed_0
Genes (9): FAU HTR1E RPS23 RPS24 RPS25 RPS26 RPS27 RPS28 RPS29
